Source: Rummagene, which extracts columns of genes from supplementary tables. Genes are given as human symbols even where the study used another organism, and not in the table's order.

Genes (13): RCBTB2, LARP1B, COPG1, RHOT1, RANBP1, LRIG2, EIF6, RPL13, EIF3I, PDSS1, ZFR, RTN4IP1, EYA3
Column: jcav12p4604.nxml--Host_gene
Caption: Table **2**  Deregulated circRNAs in pancreatic tumor tissuePDSS1RCBTB2EIF6ZFRRHOT1LARP1BEYA3EIF3IRTN4IP1RPPH1RPL13TCONS_l2_00004572RANBP1CDR1COPGLRIG2

Paper: PMC8210554
